Source: Rummagene, which extracts columns of genes from supplementary tables. Genes are given as human symbols even where the study used another organism, and not in the table's order.

Genes (26): MAP4K4 ATM MTDH PDCD4 UBQLN1 CUL5 IL10 STK4 BCL2 BCL2L11 BCL2L2 RASSF1 ING5 TCEAL1 FOXO4 IRF1 XIAP TP53INP1 MCL1 APC PTEN CCND1 CD274 LAMTOR5 STK11 SERPINB5
Column: main.nxml--Target_of_miRNA
Caption: summarize the cell death-regulatory functions of miRNAs that can be dysregulated in virus infections (**Table 1**)  Virus-regulated miRNAs known to play roles in modulating cell death pathwayspolo-like kinase2–CCND1, EGFR, AKT2c-METHoxB8STK4PD-L1Smad2PDCD4, Fas-LUBQLN1PTENIL-10IL-12PDCD4,PTENBIMING5RASSF1ASmad7MAP4K4Bcl-2alpha-fetoprotein (AFP)Rab5aCCND1HBXIPAEG-1CUL5FOXO4NF-κBAPCp21Waf1/Ci1Mcl-1ATMTP53INP1BCL2L2PDCD4SMAD3, TGFβR2IRF1cFLIP, SODDFAP1BaxECOP, CTCFXIAPSOCS1/Akt/mTORBeclin-1Smad4LKB1maspin

Paper: PMC8056183
